Paper: PMC2701179
Source: Rummagene, which extracts columns of genes from supplementary tables. Genes are given as human symbols even where the study used another organism, and not in the table's order.

Column: vetres-40-42.nxml--Genes
Caption: new ovine cDNA sequences and the length of the RT-PCR products are shown in **Table I**  Genes, GenBank accession numbers of the sequences used for primer design and origin species. Primers (F: forward and R: reverse) and TaqMan probes (P) used for gene amplification. Length of the amplicon and GenBank accession numbers for the new ovine cDNA sequences. Real-time RT-PCR conditions: annealing temperature, primer and probe concentrations, correlation coefficient (r 2) and slope of the standard curveTaAIFAPAF1BADBAKBCL2BCL-XLBCL-XSFASFASLMCL1PARP1TGFB1TNFATNFR1TNFR2
Genes (13): AIFM1 APAF1 BAD BAK1 BCL2 FAS FASLG MCL1 PARP1 TGFB1 TNF TNFRSF1A TNFRSF1B
